Gene lists read by software from the paper's tables and supplementary files (Rummagene). Names were converted to human gene symbols, whatever the organism studied; row order is not kept.

Genes (45): CARHSP1, NKAIN1, OR5K3, XKRX, MRPS2, TSLP, ATG9A, ZSCAN20, XAB2, EIF3E, HADHB, NEUROG1, CPS1, SRRM4, OSR1, PRKCQ, MRPL48, ROBO3, YIF1B, MMP15, RACGAP1, WAC, BCR, OR1N2, IL1R1, OTOG, DYNLT5, DMRT3, TRIM52, PNMA3, GEM, MLPH, CHMP4C, CALN1, ADGRA2, DGKG, COCH, SLC29A1, POLA1, GPM6B, NRCAM, GLG1, ZNF556, EFCAB7, PSMC6
Column: bsr-40-bsr20201125.nxml--Entry
Caption: ERBITUX logFC was sorted from small to large, Cacao2 logFC was less than 0.5 (**Table 2**)  Candidate genes screened by sequencing data quality analysisCALN1COCHGPM6BGPR124MMP15NKAIN1OR5K3OTOGPNMA3PSMC6RACGAP1SLC29A1TRIM52WACXAB2ZNF556NRCAMIL1R1XKRXBCRMRPL48POLA1ZSCAN20EFCAB7YIF1BTSLPATG9AOSR1TCTEX1D1ROBO3CHMP4CCPS1MLPHCARHSP1EIF3EGLG1HADHBGEMDMRT3DGKGMRPS2SRRM4OR1N2NOP9−PRKCQNEUROG1

Paper: PMC7578620
